Paper: PMC11181659
Source: Rummagene, which extracts columns of genes from supplementary tables. Genes are given as human symbols even where the study used another organism, and not in the table's order.

Column: 13073_2024_1357_MOESM2_ESM.xlsx-chr8p_SLhits_BaCoN_scores-c8pSL_gene_symbol
Genes (22): ARHGEF7 BIRC6 BRAT1 BRF2 CFLAR CTNNA1 DCTN6 FDX2 GRHL2 GTF2E2 ICE2 ILK MAEA MARK2 POLR3D PPP1R15B SLC25A28 THAP1 UBA6 UBR4 YJU2B ZFP36L1

Column: 13073_2024_1357_MOESM2_ESM.xlsx-chr8p_SLhits_BaCoN_scores-gene2_symbol
Genes (308): A1BG ACAP1 ACSL5 ADAM9 ADAMTS9 AKNA AKR1B1 AKT3 ANXA6 AP1S2 APBB1IP APOBEC3C APOL3 APOL6 ARHGAP33 ARHGAP4 ARHGDIB ARHGEF2 ARHGEF6 ARID5A ARRB2 ATG16L2 ATP1A3 ATP2A3 ATP8A1 ATP8B2 BATF BCL11A BCL2 BCL2A1 BCL7A BDH1 BLMH BNIP3L BTN2A2 C21orf58 CARMIL2 CBX2 CCDC106 CCDC136 CCDC28B CCDC88B CCDC88C CCL5 CD68 CD74 CDC42 CDCA7 CDH2 CDKN2C CDS2 CERKL CGAS CHD7 CHMP4B CHST10 CLEC11A CLSPN CMTM3 CNIH2 COQ8A CORO1A CPT1C CSRP2 CTSB CTSS CXCR4 DENND3 DHX58 DIPK1B DLC1 DNAJC12 DNMT3A DOCK10 DOCK11 DOCK2 DOK3 DPF1 DPYSL2 DPYSL4 DTX3L E2F2 EAF2 EFNB3 EFS ELK3 ELMO1 ELMO2 ELOVL4 EMP3 EPB41 ETS1 ETV5 EVI2A EVI2B EVL FAM111A FAM117A FAM216A FBXL7 FBXO41 FERMT2 FERMT3 FKBP5 FLI1 FLT3LG FMNL1 FOSL1 FOXN3 FRMD6 FSD1 GAMT GLCCI1 GLIPR2 GMFG GNG2 GPC2 GPM6B GPSM3 GPX4 GPX7 GRK2 GSE1 GSTA4 GSTM2 GTSE1 GYPC HCLS1 HES6 HLX ICAM2 IFFO1 IKBKE IL15RA IL2RG INHBE INTS6L IRAG2 IRF1 IRS2 ITGA4 ITGAV ITGB2 ITPR1 ITPRIPL1 JAM3 KAT2B KATNAL2 KCNAB2 KCNH2 KHK KIF21B KREMEN1 LAPTM5 LAT2 LCP1 LGALS1 LGALS9 LIMD2 LIPE LIX1L LONRF1 LOX LPXN LY75 LZTS1 MAGEH1 MAN2A2 MAPK12 MAPRE2 MARCKSL1 MAST1 MBNL3 MEF2C MFNG MFSD12 MICAL1 MMP14 MPP1 MSH5 MSI2 MX1 MYB MYBL2 MYH10 N4BP2L1 NLRC5 NMI NR4A1 NREP NRROS NUP210 OAS2 ORAI2 OSTM1 P2RY11 PARP10 PBK PDXP PDZD4 PDZRN3 PHF11 PIK3CD PIM2 PIP4P2 PLA2G6 PLCG1 PLCG2 PLCXD1 PLD6 PLEKHO1 PLEKHO2 PODXL2 PPFIA3 PPM1K PPP1R15A PPP1R18 PREX1 PRKAR1A PRKAR2B PSMB8 PSMB9 PTK2B PTP4A3 PXK RAC2 RASA3 RASSF2 RASSF4 RASSF5 RBM38 REEP2 RENBP RFTN1 RGS16 RINL RNF144A RPS27L RPS3 RPS6KA1 RRAGD RRM2 SACS SAMD9L SAP30 SCML2 SDCBP SEC11C SEPTIN5 SEPTIN6 SERPINB8 SH2B3 SHFL SLAIN1 SLC15A3 SLC1A4 SLC22A17 SLC25A20 SLC25A37 SLC43A1 SLC9B2 SOX12 SP100 SRF SRGN SSBP3 ST3GAL2 STK10 STMN1 STX2 SYNE1 SYNGR1 TAP1 TAP2 TAPBP TAPBPL TCF3 TCF4 TMEM97 TMSB15A TMSB15B TNFAIP8 TNFRSF10B TRIM21 TRIM22 TRIM38 TRO TRPV2 TTC28 TUB TUBA1A TYMS UBA7 UBE2L6 UCP2 USP49 VANGL2 VAV1 VIM WDR62 WIPF1 XAF1 ZEB1 ZEB2 ZNF512 ZNF559 ZNF697 ZNF704
